Paper: PMC6315018
Gene lists read by software from the paper's tables and supplementary files (Rummagene). Names were converted to human gene symbols, whatever the organism studied; row order is not kept.

Column: 41467_2018_7885_MOESM8_ESM.xlsx-Genic_Copy_Number-Gene_family
Caption: we are additionally able to resolve further copies within our assembly (see Supplementary Data 4–**5**)  Supplementary Data 5
Genes (25): AKAP1, AKR1C3, AMELY, ASMT, BPY2, CD99, CRLF2, CSF2RA, DAZ1, DHRSX, EIF1, IL9R, PPP2R3B, PRY, RBMY1A1, SHOX, SRY, TBL1Y, TGIF2LY, TMSB4Y, USP9Y, UTY, VAMP7, VCY, ZFY

Column: 41467_2018_7885_MOESM7_ESM.xlsx-Sheet1-Gene_family
Caption: other, there are multi-copy genes within the ampliconic regions, which are mainly involved in spermatogenesis2**4**  Supplementary Data 4
Genes (27): AKAP1, AKR1C3, AMELY, ASMT, ASMTL, BPY2, CD99, CRLF2, CSF2RA, DAZ1, DHRSX, EIF1, IL3RA, IL9R, PPP2R3B, PRY, RBMY1A1, SHOX, SRY, TBL1Y, TGIF2LY, TMSB4Y, USP9Y, UTY, VAMP7, VCY, ZFY
